Paper: PMC13759467
Gene lists read by software from the paper's tables and supplementary files (Rummagene). Names were converted to human gene symbols, whatever the organism studied; row order is not kept.

Column: 41597_2026_7954_MOESM1_ESM.pdf-1-Gene_Name
Genes (18): PMP22 ANKRD1 CDH6 LCTL SORBS2 TNFRSF21 PAPPA C1QTNF3 ENPP5 ECM2 FZD1 AQP1 KANK1 EPB41L3 CCDC3 ENPP4 F3 LAMA2

Column: 41597_2026_7954_MOESM1_ESM.pdf-1-Gene_Name_1
Genes (20): RSPO2 BST1 TOP2A LUM CNNM1 NFKBIZ PRELP EMP1 MYLK CDO1 ADM FOS COL3A1 LOX C3 IGFBP7 THBD ID4 CFH UCHL1

Column: 41597_2026_7954_MOESM1_ESM.pdf-1-Gene_Name_2
Genes (15): SLIT3 RSPO2 BST1 ID4 SEMA5A SLC6A6 CTSK MTOR LRRC15 SPARCL1 NFKBIA TNFRSF21 APOD AQP1 HSPA6
